Paper: PMC12212526
Source: Rummagene, which extracts columns of genes from supplementary tables. Genes are given as human symbols even where the study used another organism, and not in the table's order.

Column: pone.0317546.s004.txt--name
Genes (184): PSMB5 SRC TBXAS1 NR3C2 PDK1 PIK3CG CASP1 TERT MAPK8 LRRK2 IKBKB NMT1 BRAF BRD4 OXSR1 MERTK RPS6KA3 CCR1 AURKA BACE2 MAPK3 CASP7 FASN IMPDH2 PARP1 MAP3K14 REN PIK3CA KCNA3 CXCR1 ERBB2 RPS6KB1 SORD MAPK9 KIT TYK2 PRKCH ABCB1 PRPF4 ERN1 PGR CXCR2 F2RL1 PIM2 PRKCE AXL ADORA1 HDAC2 TK1 PTPN1 HSD11B2 GYS1 IARS1 ADRB3 OXTR PRKCQ PSMB2 JUN PAK1 CHEK1 PIK3C2G CDK2 ADCY1 IMPDH1 AR TRAP1 MMP1 SCN9A PTGS2 PDE4D MKNK2 ADRB2 CFD HTR6 GRK7 CDK9 PPARD ATP12A PRKCG ROS1 PPP1CC PER2 MMP7 SYK CDC25C CDK1 PRKCZ PLA2G2A PDE1C TRPV4 JAK1 ADORA2B PIM1 FLT3 GSK3B HDAC1 MAP2K1 ALK PFKFB3 ADAM17 NTRK1 SF3B3 AURKB PSMB1 CDC25A IGF1R HSP90AB1 DPP4 PDPK1 PRKDC OPRL1 LIMK2 MDM2 CYP51A1 HDAC6 MAP3K6 PDGFRB CDKN1B PSMB8 MAPK11 SIRT2 EIF2AK3 TYRO3 ITK F2 KCNJ1 EPHB4 MAP3K1 PCSK7 ADORA3 TAOK2 GSK3A LCK INSR HMGCR PPP2CA ATP2A1 TLR9 CSF1R HIPK4 WNT3A MAPK10 RET PIK3CD RPS6KA5 CREBBP PRKCB IL1B MAPK14 NR1I2 EDNRA MAK JAK3 TNKS2 PRKCD MAPK1 NOS2 BCL2L1 PTPN11 ADRB1 STK39 PYGM PDE2A NR3C1 MTOR VAV1 PYGL FLT4 PPARG STK38 CASP3 CDC25B JAK2 PDE10A PRKCA OPRK1 PIM3 CDK8 GSTM1 PIK3CB ADORA2A CASP8 IL6ST OPRD1
